Paper: PMC6334467
Source: Rummagene, which extracts columns of genes from supplementary tables. Genes are given as human symbols even where the study used another organism, and not in the table's order.

Column: 13046_2018_995_MOESM1_ESM.docx-1-Primer
Caption: Oligonucleotides for hsa-miR-2**1**  Table S1. Sequence of miR-214 mimic and negative control. Table S2. Primers used in Real time-PCR test. Table S3. Expression of miR-214 in gastric cancer tissue. (DOCX 18 kb)
Genes (12): CCL4, CSF1, CXCL14, FAP, FGF1, FGF10, FGF11, FGF14, FGF7, FGF9, GAPDH, IL3
